Paper: PMC8252845 (part 25 of 57)
Gene lists read by software from the paper's tables and supplementary files (Rummagene). Names were converted to human gene symbols, whatever the organism studied; row order is not kept.

Column: mmc5.xlsx-TotalGO-Unnamed_150
Caption: Multimedia component 5
Genes (393): NR2E1, PPP2R5E, DVL1, LEFTY1, EIF4A1, POU5F1, UBE2I, STOML2, FGFR1, FGF2, PAK1, SOD1, TRADD, PRKD1, PIK3CB, CEMIP2, NFIB, STK4, TSPAN1, KAT2B, NFATC3, UHRF1, SOCS4, RAC1, FBXO11, MAP4K4, SGPP2, FKBP1B, HSPA8, GRSF1, PIM1, PXDN, GJA1, NCAM1, ANAPC16, BCL6, VHL, NKD1, CDK19, ABL2, PDGFA, CDC7, ATM, ADAM9, ASF1B, ACLY, KIT, CD8A, BTRC, SRCIN1, PPM1A, NODAL, DMD, IGF2, GPNMB, NEFL, ID1, CYP19A1, COL10A1, ELF4, HTR2C, EZH2, HRAS, CNR1, ELAVL1, DAPK2, TAB2, AXL, MECP2, IL11, NOTCH1, CCNG1, CLDN1, BTK, SLC11A2, MEOX2, PDGFRA, TLR7, RELA, COL4A1, ADRB1, SDC4, BTG2, POR, PTK2, BRCA1, PTGS2, DNMT3B, DDR1, AGO1, PAX3, MICA, EIF3A, CHEK1, CREB1, AGO4, GCM1, HDAC6, SIRT6, TP53INP1, SUFU, PRKAA1, SOX6, JARID2, PRKACB, CD276, ARPC5, CDKN2B, IQGAP1, CXCR4, PATZ1, PIK3CA, TERT, ELN, IFNB1, SLC6A3, ACTR2, TRPS1, ZFPM2, STMN1, MAP3K9, SIX2, SHC1, PKNOX1, METTL3, NET1, MAPK9, AXIN2, ETS1, ATG5, SNAI2, IRS2, INSIG1, TNF, RUNX1, COPS5, FZD5, CAV1, FURIN, CDK4, H2AX, PRKCD, TRAF6, SYK, NABP1, UBQLN1, SERPINB9, WNT3A, HNRNPD, MEIS1, SMAD4, FAM135A, ALDH5A1, PBX1, IL18, TNK2, PCK1, DNM1L, FOXO1, BAX, EHD2, PCNA, TNKS2, MXD1, ITPR1, VAMP2, CD68, SPRY1, HDAC4, GATA3, PKD1, MITF, RASSF2, GCFC2, IRF7, TGM2, TBK1, ABL1, UBA7, RAB14, OTUB1, LGALS9, PTPN1, ITCH, SDHD, E2F1, DNAJC27, APAF1, ACSL4, PPP1CC, CTBP1, PPARA, FGF7, CARD11, IL10, HNRNPU, NPAT, KCNH2, WNT10A, CD151, FZD6, MAP2K1, BCL2, PDE4B, MSC, KDM5B, TCF7L1, MAP4K3, HOXC13, DOCK4, MAPK3, HPSE, LZTS1, TXNIP, ADCY9, CD93, SPRED1, RXRA, COMMD1, ING4, FLOT1, CHUK, NLK, WNT1, DEK, RAPGEF2, KDR, TPM1, RICTOR, ACKR3, ABCA1, CASP8, CTNNB1, FOS, ADAM12, ANK2, MRE11, NBN, FGA, IFIT2, SERPINI1, SNX19, INHBB, LOXL2, TLR2, PRKCB, DYRK1A, PER1, PIK3R1, ADAM10, NOB1, S100B, TRIM8, EGFR, EDN1, LAMTOR5, STAT3, KLF6, FOXG1, IRF2, ARL6IP5, SOCS6, HOXA9, FGB, PURA, MYBL1, RNF43, UBE2N, TIMP2, NR3C2, NF1, ATXN1, TNFSF12, GLI3, MET, GAS1, NTRK3, MATR3, NOX4, ERBB3, TGFBR2, MEN1, TAF10, PALS1, NKX3-1, NTF3, ERBB4, CLTC, PTP4A3, MEF2A, EPHA5, LRP1, MTUS1, CERS2, SREBF1, CDK2, PIKFYVE, LEF1, SOX2, ADAMTS9, ILF3, CCNL1, SRGAP2, CBL, GPM6B, IL6, EGF, CCR6, POU4F2, CDK1, SMAD3, AKT1, PAM, TNFAIP3, EN2, KLF13, PTCH1, BMPR2, ITGA9, ZIC3, SYT1, THBS1, NOTCH3, TBXT, RB1, CAPRIN1, DERL1, TAF9B, PAX6, ISCU, TNFSF13, EGLN3, CASR, TLR3, KLB, ROCK1, IL6R, SIAH1, PRKDC, BMP7, IGF1, REL, EIF4A2, MTA2, BBC3, BNIP3, KRAS, ABCC2, ATAD2, CKB, VLDLR, PTPRD, E2F3, RAD21, LAMC2, SRC, NOD2, PEBP1, AR, ERBB2, RERE, BMP2, PDIA3, PICALM, CCL5, EPAS1, SPDEF, ARHGEF2, PPARGC1A, MAP2K7, ATF4, STAT1, GATA6, TDG, P4HB, MYCN, RAB1A, KLF4, YES1, APC, HNRNPA1, MECOM, RRAS, TIA1, TGFA, ACTB, GNAI1, TAP1, PTP4A1, CAMK2D, TAF5L, CTHRC1, MEF2C

Column: mmc5.xlsx-TotalGO-Unnamed_151
Caption: Multimedia component 5
Genes (388): PAX8, MECOM, COL5A3, THRB, BNIP3L, MAP2K3, RAB5A, ILK, TCF3, DUSP2, NEDD4L, CCL5, MBNL2, BBC3, BCL2L2, SLC34A2, CRIP2, SLC2A4, TP53INP1, BCL6, PRMT5, FAS, JUND, GATA6, CDK8, PLAUR, FGG, NET1, MAP3K8, MYB, CD24, MECP2, SOCS2, IRF4, CAPNS1, UPF2, NCOR1, PATZ1, RUNX2, TBC1D2, KAT2B, EIF3A, CASR, RET, BNIP3, PTPRD, TRAF6, PIK3C2A, CDH2, STAT5B, PPP1R10, GSTP1, HIF1A, SRC, CPT1A, ANAPC16, CRIM1, JAK2, SSRP1, ANXA1, NOTCH3, RAC1, KDR, ABL2, GPD1, SETDB1, BAX, SDCBP, RAD23B, TLR2, CADM1, TP53, EGFR, IL12RB2, TGFA, RBBP4, PAM, PRKD1, BCL2L10, G6PC1, TNFRSF11A, QKI, HMGCR, FOXP3, EN2, UBR5, PDHA1, MAFB, CBL, CD151, COX18, HDAC4, PIK3R1, PDIA3, RAP1B, KLB, E2F1, RAB1B, PRKCZ, ATM, ACSL4, FGF7, FOXO3, PKN2, DRD1, AKT3, CCNT1, GCM1, CCNL1, TGM2, TNFAIP3, ANO1, PITX1, INPP5J, TAB3, CXCL8, ANXA2, KIF1B, FOXO1, PCNA, LATS2, PPARG, TAF10, CASP8AP2, TGFBR1, UBA7, LRP1, ANGPTL4, PTEN, SPRED1, ERCC2, YWHAZ, PPM1D, HOXD8, VAV3, GPNMB, UBE2C, CDK4, MEF2C, PIK3CD, PTK2B, IARS1, SIRT7, SYNCRIP, RHO, IL11, NOTCH1, KLF15, FOXM1, TCF4, EIF4A2, PIK3C2B, ESRRA, SMAD7, HAL, GATA3, AKT1, ABCB1, EIF2S1, OLR1, RB1, NPC1, PLK1, ACKR3, FSCN1, TICAM2, HRAS, SOD3, CDC42, IRS2, MAP3K7, SPP1, EGF, TLR7, GDNF, RHEB, BMF, PRKCH, ITPR1, IFNAR1, COL1A2, GNAI3, LAMC2, NFATC3, MMP24, MCM2, ATAD2, FASN, SRCIN1, NOS3, REL, STAT6, ATG5, PIAS3, ZEB2, AR, TGFBR2, FOXF2, PRDM1, NCSTN, TLR3, SMAD4, IL10, SLIT3, RDX, BCAR1, NPNT, DHFR, LHCGR, SHC1, CYC1, ERBB4, HLA-G, SOCS3, RASAL2, MPL, BIRC5, SNAI2, RHOA, AIP, VAMP2, FGFR1, H2AX, ANG, SMAD5, ROBO1, MYCN, BRCA1, EEF2K, DUSP10, BCL2, LRP6, CYP7B1, PLAU, CLU, BID, FBXW7, METTL3, SLC6A4, TYMS, CCR6, KLF13, ARID1A, CAB39, NR1H3, ABCA1, FZD3, PTPN11, ESR1, RUNX1, HNRNPA1, ZNF561, CIT, MTOR, LAMC1, IGF2BP1, S100A8, ZEB1, CD8A, SMARCA4, HMGB1, MMP9, BCL11A, IGF1, DNMT3A, SOX2, RAPGEF2, RAD52, MXD1, MTA1, BCL10, TAP1, TP63, SAP30L, SPRY1, GNAI1, CNR1, RHOB, TLR4, STAT3, TRIM24, MAP4K4, PTPN9, HNRNPU, TRAF2, IKBKE, CACNA1C, PROP1, CTNNB1, BCL2L1, TFF1, FCGR2B, PDGFB, CCNT2, FGF2, CXCL10, XRCC2, APP, POU4F2, DLC1, NR4A3, ROCK1, HMGB2, PRKCD, SYK, CDK16, CCN2, EPHA2, LGR4, MITF, MDM2, JAZF1, NKD1, NR4A2, RGS5, ATR, CASP8, STAT5A, NMI, WNT1, CTBP1, WNT3A, NKX3-1, BMP6, HDAC2, TCF12, MAP3K5, SFPQ, WNT4, PKNOX1, HTR2C, NCOA1, NOX4, RBL2, MTDH, CXCR4, ZIC3, NR5A2, KCNH1, SMAD3, IDH1, PBX2, BACE1, PTX3, FLOT2, MAP3K14, RBFOX2, COL5A2, MRE11, DNAJC27, NOD2, RAB14, PDCD10, SNX6, GRM7, FADD, CYP2J2, TNIP2, ARID3A, CROT, MICA, MYD88, CD40, ARID4B, NSD3, TF, STOML2, RAP2A, CTNND1, AXIN2, SNAP25, IRS1, CSF1, SH3GL2, CCNF, CXCL12, NOTCH2, ALDH5A1, FOXC1, PTK2, ESR2, SMC1A, ERBB3, APC, SNCA, ADAM10, MYC, BMAL1

Column: mmc5.xlsx-TotalGO-Unnamed_152
Caption: Multimedia component 5
Genes (381): ALK, HNRNPK, GATA3, BCL2L10, SPAG9, APC, GPD1L, TNIP2, LGR4, USP13, FZD5, MAD2L1, SMAD4, INSIG1, FOXA1, HELLS, REL, RPS6KA4, KLF11, CLTC, MBD2, GSK3B, CCR1, HIPK1, EP300, TGIF2, FGFRL1, SNAI2, IFITM5, RAB18, DDIT4, RNF2, FOXO3, NTF3, BMI1, CCN1, FOXC1, RAB27A, PTK2B, SUFU, PCK1, BIRC5, RHOB, RAD21, SYT1, TTF1, GPC3, NEDD4L, TM6SF1, TGFBR1, PRKACB, KSR1, EIF4G1, MAP2K7, CDK16, TGFBR2, NEFL, CISH, S100A9, CEMIP, RBAK, MAP4K3, PIK3CB, GREM1, DND1, FGFR3, PTPRO, ERBB2, JAK3, SNX6, FBXO11, CUL5, DOCK1, EDN1, TP53BP2, PIK3R1, BACH1, MMP7, WNT10A, PPARGC1A, SRCIN1, TOB2, TOMM20, NOS3, SECISBP2, IDH1, TRIM11, ALOX5, PRDX6, DNMT1, ARPC5, TGFB2, WNT1, JUNB, RET, UHRF1, ANXA2, ITGA9, IGF1, ACVR1C, HK2, NOD2, UBR5, IL34, CREB1, FASLG, CYBB, TP63, WNT7A, CASP8, MTA2, RUNX1, PDIA3, ILK, MYADM, IRF1, FOXG1, ARID3A, KDM3A, FGF8, NFATC3, IL12A, NPC1, SMAD1, CAMK2G, SMARCC1, INHBB, VEGFC, EIF4E, LHCGR, METTL3, ZNF561, IRF5, HPGD, ZIC3, SELE, SPDEF, RPS7, MAP3K10, RB1, AXL, ALPK2, BDNF, CXCL5, DNMT3B, ARF4, TRAF3, BNIP3L, BCL10, UBE2I, MAP3K8, ATF3, RORA, S1PR1, SOD1, FGF2, APOA5, LGALS9, TCF7, ATR, DNMT3A, ATG4D, STAT6, STOML2, MICA, SAP30L, HDAC4, CAPNS1, FBXW7, HAS2, WNT4, RAB1A, MTA1, IGF2, DICER1, NLK, PRDM1, THBS1, BSG, IKBKE, HMGA2, MAP3K7, S100A8, ARL2, FAS, REST, S100B, PBX3, FYRD1, PTK2, PDLIM7, SUZ12, RAD51, RIN2, PRKAA1, FOXM1, TP53, FADD, SRF, PER1, MCAM, ZNF652, HTR1B, TNK2, MAPK3, PSMD9, LRRFIP1, MTDH, BASP1, BTK, FURIN, ERBB3, FGA, NR4A2, APP, FZD6, PRDX3, VEGFA, UBE2N, HDAC9, FGFR2, MYLK, FGF7, ACVR1, DLL1, MECP2, ATG9A, TRAF4, BACE1, NR1H3, CCND2, CAB39, IL1B, RPTOR, ABL1, CYP2C8, IRS2, COL3A1, PTPRD, JARID2, PPARA, BECN1, PIK3CD, HOXA10, PTPN11, PRKD1, SDC4, NPAT, SETD2, NID1, HDAC2, NF1, VLDLR, SHC1, BMAL1, HDAC1, SLC2A1, CD24, NARS1, SNCA, POU2F1, INPP5D, AXIN2, MSC, POU4F2, ESR1, MEIS1, ARID4B, STAT3, UBE2C, EIF4A2, MAP3K5, CPEB4, CSNK1A1, PTCH1, HMGB2, WNT3A, MET, KIT, IL17A, MAP2K3, TRAF7, FOXF2, TERF1, KIDINS220, TBK1, PRKCB, CCNL1, KCNH1, MDM2, CDX2, PKD1, IRAK1, CDH1, MEF2C, NR4A3, FGFR1, CDC42, RAB10, HIF1A, POU5F1, SOX7, RHOA, PLXNC1, PEA15, NCAM1, PRKG1, PDGFC, CCL20, KLF2, BAP1, GNAI1, TLE4, DOCK5, SGPL1, BCL2L1, DPYSL2, CDK3, XRCC5, ID1, HIF3A, SMAD2, FGG, RORC, MYO10, CTNNB1, ADCY6, LZTS1, CDKN1A, MGST2, CDK6, CLU, HMGB1, IL11, MGMT, PAK4, NOTCH3, NCOR1, HIF1AN, COL4A2, PATZ1, FRZB, PCGF2, ATG4B, BMP7, MECOM, CDK4, SMAD7, SOX2, ARL6IP5, SOCS4, SERPINB5, EYA1, BRCA1, NMI, BNIP2, GATA6, TNFSF11, JAK2, FAF1, SLC1A1, HTR2C, PDGFB, VPS35L, ANXA1, MYLIP, TLR4, MASTL, BAX, HOXD8, BCL2, PIK3CG, P4HB, STAT5B, ACKR3, MTAP, PPARG, RAB11FIP2, SMAD5, UBE2A, ROBO1

Column: mmc5.xlsx-TotalGO-Unnamed_153
Caption: Multimedia component 5
Genes (388): MAGI2, NTN4, BTK, HNRNPK, PATZ1, CDK2, ANK2, BAX, MYB, MEF2C, HMGB1, SFRP2, DR1, PRKAA1, ERCC2, PROX1, PRDX3, S1PR1, PKNOX1, GSTP1, S100B, TRAF7, ZFPM2, TGFA, IL10, FOXM1, SATB2, CCNG1, EEF2K, HIF1AN, IGF1, SLC16A1, IGF2, LIMK1, REST, DKK1, MSLN, CACNB3, TAF10, BID, ANXA2, TNK2, DNM1L, CXCL12, IL11, ECM1, STAT5B, S100A9, RAC1, EZH2, ACTR2, LRIG1, CDC42, EPAS1, RICTOR, PAX8, RHOB, RXRA, APP, MTSS1, FLI1, PTP4A3, CDK4, DHX40, FYRD1, PDE7A, PSMD9, MAP3K8, AQP4, BMP7, E2F2, PIK3CG, FHIT, KDM3A, PLXNC1, STAT3, SMAD2, CTNNB1, NPTX1, LATS2, PEBP1, TRIM24, HOXD8, E2F5, IL12A, ING4, TCF7L1, PTK2B, FAS, RRAS, TFRC, RAB27A, CHD4, REV1, DNAJC27, SREBF1, PRKACB, FMR1, FCGR2B, TNF, CA2, STC2, PDE4B, CDKN1A, TGFBR2, UBE2I, CCND2, BCAR1, EED, IGF2BP2, ACLY, ERBIN, HDAC6, GPD1L, CEMIP2, TCF21, CREB1, RASA1, TERF1, CXCL8, PTGER4, APAF1, ROS1, AIP, CCNB1, PTPN11, NCOA1, AKT2, LRIF1, MET, HRAS, RPS6KA4, MDM2, NDST1, FOXQ1, RAPGEF2, BCL2, PIKFYVE, RASSF5, THBS1, TPM1, PRMT5, STK11, FRZB, DND1, DNMT1, MMP14, FOXP1, ARNT, MEOX2, SMC1A, XRCC5, DDIT4, NFATC3, NEFL, SEC24D, IGF1R, FGG, CDK19, CBX4, NID1, CACNB2, ARID3A, TICAM2, MECP2, CAB39, USP14, TRIM8, UHRF1, SLC26A3, FGF7, DUSP10, TLR3, IL17RB, PROS1, RDX, SLC39A8, JAK1, EPHA5, SOX9, POU5F1, CD44, DNMT3A, TBC1D9, TP63, TP53, TP73, BRCA2, INHBB, FADD, ATR, CTNND1, HDAC4, RHEB, GSK3B, WNT4, CCN2, SMAD3, COL5A3, GPM6B, RERE, CD24, EGLN3, PIK3C2A, CCDC88A, PRKCB, NOTCH1, PIK3CA, RAB5A, HMGB2, BTG2, SNCA, CD151, MAP3K5, PPP1CC, ZAP70, FKBP1B, ENG, RAD21, IL13, ID1, SDC4, JUN, NLRC5, RB1, EP300, ATF4, RUNX2, PLK1, EDN1, CDK8, HOXA1, FSCN1, PADI2, HSPA1B, BCL2L10, GPS1, KDR, RASSF2, CYC1, CLTC, TF, ACVR1B, CYLD, PAM, IFNAR1, CDX2, CAV1, RABEP1, NASP, VEGFC, IKBKB, AR, GNG13, BMPR1B, TBXA2R, ESR2, INSIG1, GATA3, WNK1, KLF13, SUZ12, DGUOK, SNAI1, MAP4K4, TGFB2, SIX2, EXOSC2, VLDLR, IQGAP1, TBK1, ONECUT2, MAF, GRSF1, MXI1, ETS2, CENPF, IL12RB2, BMPR1A, ARL2, NTRK3, YAP1, NCOR1, ANG, IL6R, TRIM71, IRAK1, BMPR2, ARHGEF2, ITGA6, SOX7, MTHFR, NF1, MITF, AKT1, CEBPB, ICAM1, ILK, ADAMTS6, PIK3CD, MAP2K1, NAIP, TREM2, MARF1, NR4A2, SRSF1, CAMK2G, GPR137B, GAS1, SMAD4, TBXT, SRC, IFNB1, PDLIM7, CNR1, GLI3, MAP2K7, RELA, VEGFA, DLC1, ATG5, PDGFRA, NRP2, KLF15, MYC, ZBTB4, NTRK2, FGFR1, DACT3, SMARCA4, GJA1, NOB1, KSR1, HDAC2, RAB23, NFATC2IP, ITGA5, TCF12, LEFTY1, CDH2, CYP2C19, ATM, AGTR1, EPHA2, POU4F2, RHOA, ACVR1C, RASSF1, RUNX1, GNA13, CHUK, HIF3A, HNF4A, APOA5, RBBP4, IL25, LRRFIP1, PMEPA1, TAF5L, TGFBR1, NOD2, ZNF254, KLK6, SOCS2, RAX, DDR1, CASP8, SELE, PPARG, HIF1A, TERT, TLR2, COL3A1, LHCGR, IL18, FZD3, RORC, SRCIN1, ZFP42, HDAC1, TBC1D14, TRAF4, GRB2, SIAH1, XRCC2, WNT7A, TNFSF11, BRCA1

Column: mmc5.xlsx-TotalGO-Unnamed_154
Caption: Multimedia component 5
Genes (380): IRF2, MEN1, UHRF1, SLC6A4, ADAM10, NR1H4, SMAD4, SOX4, PRMT5, YY1, NRAS, CTNNB1, CRIM1, GCFC2, TAF5L, ZFYVE9, GRB2, SOX7, PTK2, FOXN3, SNAI1, ERN1, TRAF2, SEL1L, SKI, FAS, PRKDC, SPP1, RB1, POR, LLGL1, METTL3, PIK3CG, NKX3-1, ATF4, TDG, PTPN1, ERBB2, MAP3K14, CEP83, BMPR1B, PRKCZ, TRAF6, SKP2, WNT10A, CDKN2A, CYLD, EPHA5, IL1B, GATA6, HDAC4, PRKAA1, CTBP1, FLOT1, APAF1, SLC1A1, MTA2, DOCK1, RHEB, HSPA1B, ABCA1, ITGA5, ACVR1, TFRC, S1PR1, VHL, ANXA1, CDKN1C, SMAD3, TOMM20, MMP3, CCNA1, CBX4, IFNB1, ACVR1B, RAP1B, PTK2B, NODAL, TTK, SNAI2, RAB10, NOTCH3, NR1I2, ROS1, DERL1, ERBB4, MCL1, SATB2, TNFSF11, RHOA, MECOM, ANXA2, KIT, TBC1D2, WNT1, SFPQ, BCL2, MALT1, SOX2, ADAR, IQGAP1, MAP2K3, EFNA3, PDGFRB, ACKR3, PRKCB, TP73, NOD2, LAMC2, PMEPA1, STAT3, SUZ12, NCAPG, CXCR6, RAC1, BMP7, MUC1, ZNF513, TP53BP2, DKK2, FEN1, PPARA, UBE2I, HDAC2, DMD, MAGI2, LIMK1, ING1, BAX, HDAC8, WNT7A, CCN1, TOPORS, IGF2BP3, COMMD1, REV1, MAF, SSRP1, RAB1A, TNF, ARID2, MYH2, CRKL, FCGR2B, CSF1R, DAXX, MDM4, CASP8, FOXO1, SOX6, KIF26B, UBE2A, CYBB, AXL, CD40, MRE11, CALCR, SRCIN1, PIKFYVE, NTRK3, FGF7, ROBO1, RASA1, EIF4A1, CCNA2, CCR6, LOXL2, SPRY3, PTPN11, OLR1, ANK3, PTGS2, GPC3, ACTB, CIT, NPTX1, WWC1, ILK, ATG4B, AXIN2, KDM4A, CARD10, TSPAN14, SDCBP, ARF4, BMP1, HNF4A, ATG16L1, YWHAZ, MECP2, GADD45A, CDK19, PIK3CB, NET1, TLR3, ABL1, SLC16A1, FOXP3, ETS1, KLF13, TLR2, TNFSF13, WEE1, NFYC, CLOCK, GPC5, GPD1L, JUN, EP300, PA2G4, CBL, RRAS, DIRAS3, PTPRF, TRIM71, RASGRP1, SMC1A, SYNCRIP, RAB5B, CYP8B1, TAB2, CDK2, REL, FKBP1B, PBX1, MYB, MITF, FBN1, USP13, TACSTD2, BMAL1, NEO1, EDN1, EPHA2, XRCC5, PRP4K, LATS2, TGFA, LRP6, FGB, CACNB3, ARID1A, IGF1R, CREB1, RAPGEF2, ARL6IP5, FGFR1, HMGB2, CTCF, AKT1, NOTCH1, BCL11A, BRMS1, CHD4, MAP3K1, MMP14, PAK4, ERCC8, GJA1, PLAU, IL12A, CROT, DOCK5, MXD1, LIN28A, NOX4, HPGD, UBE2C, CCNE1, RAB12, PPM1A, STAT5B, DNM1L, GREM1, INHBB, KDM3A, CCNL1, ITCH, EYA1, ERBIN, PDGFB, AKT2, SYK, VEGFA, ARHGAP26, SRSF1, PPARGC1A, ITGB1, SNCA, WASF3, TBC1D8B, ATF6, MAP2K1, TRIM32, TAF10, FGG, CAV1, NPAS3, HDAC1, G6PC1, BTRC, SOCS3, STAT6, IRF4, RAD52, NUMB, FZD6, SLC11A2, WT1, HOXB3, TICAM1, ERBB3, TERT, KAT2B, HNRNPD, SAP30L, ZAP70, COL4A2, MEF2C, MCM3, VLDLR, TFEB, YAP1, TBXT, DEFB4B, AGTR1, OTUB1, TAP1, CCND2, MYLK, EGLN1, PROS1, NKD1, CAMK2G, TP63, CDC25A, KDM6B, PGR, SRC, FBXW7, PEBP1, MTTP, LAMC1, TBC1D9, KLB, ADAMTS6, STAT1, PRKACB, KDM2B, PAX6, NTF3, CAMK2D, EIF4E, FZD3, RBL2, ALK, SOD1, E2F1, PTCH1, DAPK1, RHOC, TP53, LEF1, TCF7, CREG1, PTGER4, NFATC3, CCDC88A, BMP6, ROCK1, PRKCE, ITGB3, LCOR, PLK1, PROX1, BIRC5, RUNX3, BACE1, SHC1, FANCA

Column: mmc5.xlsx-TotalGO-Unnamed_155
Caption: Multimedia component 5
Genes (388): PEBP1, PAX8, GFRA3, PRDX3, MEN1, HNRNPU, SLC2A4, TP63, ADAM9, CHD4, AGPAT2, ETS2, BCL2, CD93, PDE4B, NOTCH2, RB1, DDR1, SATB1, ANXA1, TIAM1, CXCR2, LAMC1, SOX5, PRPS1, KLF4, ZAP70, ITGB3, CARD11, DERL1, NFIA, RARB, CIT, ERBB2, CLDN1, CDKN1A, CCR1, SH2B1, GJA1, DLL1, CTHRC1, SERPINH1, PLXNC1, FBN2, IMPA1, TGFBR1, TRIM11, HIF1A, AXL, SNAP25, S100A8, PDHA1, ANGPTL4, RAPGEF2, NRP2, OXTR, EIF4G1, FGFR3, VMP1, NAA10, CDH1, TRAF4, SGPL1, RAN, PRKDC, MUC1, REL, CDC42, TLR3, ABCB11, WNT10A, SPP1, SLC26A3, GLI3, MEF2C, STAT6, VSNL1, CD151, SRSF1, CDKN2A, CASP8AP2, TGFBR2, VEGFA, ULK1, TDG, CCN1, HSF2, HSPA4, MALT1, MAP3K1, PDIA3, PROS1, BRPF3, FKBP1B, DNMT3A, MAPK7, ERBB4, HMGB1, KLF13, COL3A1, SATB2, ZNF254, COMMD1, RUNX3, KLF15, CDK1, SMAD7, CNR1, TAP1, CD24, CEBPB, JAK1, DGUOK, PDCD4, RORA, MYCN, CRKL, AURKB, DKK3, PIK3R1, RHOC, GDF5, AKT2, PIK3CB, SOCS2, PAK1, ALK, SMARCA4, FADD, KDM5B, GSK3B, MMP14, BMP2, ZFP36, CAMK2G, WWP1, ATG7, YBX1, SPAG9, RAD50, BTG2, POR, STAT1, PRKG1, TRAF2, RET, TERT, NAIP, LRP6, SLC1A2, MITF, FOS, IKBKB, COL5A1, CROT, ICAM1, SPRED1, STAT3, FGFR2, RNASEL, CDH2, NPC1, RASSF1, CAV1, COX18, WNT4, CD44, ABL1, CXCL12, DPYD, SDC1, RPL11, SH3GL2, DVL1, CPEB4, TAB2, PTK2, DNAJC27, ZFPM2, IRS2, ERBB3, EGLN1, PLAUR, PSME3, CAB39, POU4F2, EYA1, PRDM1, PRKCE, SMARCC1, UBE2C, PIK3CD, PRKCZ, PLK1, FBXO11, GALNT7, BTG1, SAP30L, PRKCD, PRP4K, NR0B1, PDGFB, NTRK3, HECW2, PTK2B, MEF2A, MAP4K3, ITPR1, TGIF1, FZD7, DNM1L, SKP2, RUNX1, PIK3CA, NR1H4, SOX7, PTEN, CBL, XIAP, ADCY9, NKX3-1, CRTC1, FEN1, BMPR1B, TAB3, PCDH9, SOCS6, EPHA2, BMP1, MTOR, FGF2, RAB13, ZNRD2, GNAI3, STAT5B, LIF, NOTCH3, RHOA, ACSL1, PTGS2, CCNA2, HMGB2, SETD2, EIF3A, PODXL, SMAD4, NOX4, IFNB1, ESRRA, ATXN1, COL1A2, LPL, ARHGEF19, ITGB1, PHLPP1, CLOCK, JAK2, FOXP3, TCF4, LIMK1, FOXO3, KCMF1, PTPRO, FUT8, ZEB2, SOD1, COPS5, ABL2, GRM4, IRAK1, RASGRP1, IL10, FGF7, FBN1, MECOM, HOXA9, JUNB, TRAF3, ZFP42, ATG5, BMP6, SOX4, TOPORS, IDH1, WNT1, PPM1A, DYRK2, ERCC2, NF1, PLXNB1, DKK2, BID, MYC, LOXL2, MYD88, PKNOX1, NR1I2, JUN, MYLK, JARID2, PAX6, NRF1, RAF1, IGF1, SIAH1, NKD1, PPARGC1A, SRF, SIRT6, FOXG1, TNFSF12, SRC, BASP1, CHUK, OSBPL6, SDCBP, MCM2, EGFR, IL6R, CDK3, INHBB, DRD1, DYRK1A, PIK3R3, NDRG2, TGFA, SYK, PIM3, ESR1, VPS35L, LAMP1, FAS, APC, RAD21, ETS1, PLAG1, TERF1, GCFC2, CAMK2D, NR4A2, GCM1, BCL6, CHEK1, EIF4A2, BCL2L1, RDX, PPARG, GADD45A, FGFRL1, PA2G4, PRKAR1A, RAB5A, RAB14, NUMB, RAB5B, HIPK3, ZEB1, ARID3A, SLC33A1, TNIP2, PDGFA, ROCK1, THBS1, FOXP1, BCL2L11, CCNT2, BTK, KLF2, BMPR1A, CCR6, XRCC2, MAPK9, YY1, HRAS, GNAI2, MSC, SHC1, GRB2, IFI27, NEO1, NPAT, IQGAP1, CASP8, FOXM1, TBC1D8B, FXN, TP53, USP13

Column: mmc5.xlsx-TotalGO-Unnamed_156
Caption: Multimedia component 5
Genes (380): POU4F2, BCL6, RAD21, SIRT6, ETV1, MGMT, BMAL1, JAK2, SRGAP1, PRKCD, CTBP1, DNM1L, BMPR1B, MORC3, IMPDH2, ARID4B, CDK4, CDKN1A, G3BP2, ZEB1, VEGFC, MEF2C, SLC22A3, CYP2C8, MMP24, KLF13, MDM4, CARM1, PCBP1, FMR1, CASP3, TGIF1, SOX7, IARS1, KIT, COL5A1, SMAD1, BCL2, SOX2, RICTOR, INPP5D, CCNL1, FZD7, REV1, CAMK2D, DHX40, PBX1, DKK1, TACSTD2, TNF, ZNF561, TRIM8, INPP4B, IRF2, STMN1, MITF, ATXN1, CPT1A, VAV3, CXCR6, NARS1, ERCC8, SOCS1, ABL1, ATF6, PAPPA, ROCK1, CDH2, TRAF7, IL17A, PRKAR1A, JUNB, GRB2, BAX, PTGER4, FOXF2, PTEN, KDM2B, LPL, COL3A1, BMPR1A, STAT1, CYP7B1, EIF4E, ATM, CCR6, EIF4G1, RDX, MEF2D, PTK2, FOXP3, IRS1, NTRK3, PIK3CG, STK11, IL1B, JUN, FGF8, KREMEN2, PEBP1, PRMT5, E2F1, HNRNPU, PDGFRB, NTRK2, ATR, SMAD4, HOXA1, CCNT2, ADAR, ATF4, IGF1R, GLUL, CSF1, ARFIP1, BMPR2, NAA10, TGFBR1, MAP3K7, RASGRP1, SET, ZNF513, TOPORS, ZFPM2, IL13, JAK3, DUSP10, AR, PCNA, KDR, SOD1, EN2, LRP6, SNAI2, SND1, CDK1, PIM3, IKBKE, TBXT, CYLD, TP63, PRKD1, FAF1, THBS1, GNA13, CXCL12, CUL5, SLC2A1, PDGFA, TLR4, NSD3, TDG, WNK1, RORC, PTK2B, KDM3A, HLA-G, STC2, PAK1, LGR4, S100A9, ACSL4, HMGB2, CDC40, JCHAIN, FCGR2B, CRIM1, S1PR1, CTCF, CARD10, CDKN2A, FOXC1, MCM2, GPC3, TFAM, SPHK1, MAD2L1, ARL6IP5, NR0B1, TERT, ESR1, TSG101, TP73, FUT8, HTR2C, APAF1, FOXP1, PAX8, SKP2, AKT1, FBXO31, TNFRSF11A, FBXW7, RORA, MECOM, APP, USP14, HDAC4, BIRC5, HAS2, NCOA1, MPL, FGA, NCSTN, AKT2, CCNE1, PTCH1, GDNF, PHLPP2, PKD1, PPARGC1A, OLR1, SLC6A3, DRD1, YAP1, CAMK2G, ITGA5, GNG13, MYLK, MSH3, AKT3, E2F6, PTPN1, ARID3A, MTPN, NPNT, ENG, SNAI3, TGFA, NKD1, LHCGR, MBNL2, MUC1, ACVR1B, MAP2K1, ILK, GATA6, DERL1, ANG, PAM, MTOR, COX18, AMOT, EYA1, ITGB3, IRF5, BAG1, NR2E1, NBN, RELA, RPIA, GCM1, PPARG, TPM1, RHOA, MAP4K4, ESR2, TP53, ATP5F1B, AURKB, RASAL2, TAF9B, EPHA2, ANKH, SREBF1, NOD2, PKN2, FADD, LDLR, CAV1, ACTB, JAZF1, SMAD5, HMGA1, KRAS, STAT5A, PIK3CD, NCKAP1, TNFAIP3, GIT1, SHC1, PDLIM7, RAB15, HNF4A, TNFSF12, HMGCR, ZAP70, FGF2, BMP1, RAP2A, LLGL1, RCOR1, CHUK, GPNMB, BMF, TGFBR2, TRAF6, ETS1, GSK3B, DNMT1, HMGB1, PRDM1, SFPQ, PDCD10, PAX6, STK4, PLAUR, EZH2, SPRED1, ITCH, NAIP, PIK3R1, CBL, RHOB, FZD5, CD44, IL6, LIMK1, PIK3R3, EGFR, SAMHD1, SIAH1, ACVR1, ERN1, LEF1, PTTG1, ITGA9, CISH, WNT4, NR5A2, KLF2, CAB39, FOSL1, RPTOR, DNMT3A, NR1H4, CYBB, PSAP, MAP3K5, SMAD2, IL11, SKI, PTPN11, NASP, VLDLR, PRKAA1, ARNT, TAF10, RASA1, CYP8B1, SLC2A4, FSTL1, HSPA8, SRCIN1, BCL2L10, CHD4, NCOR1, SLC7A5, CBX4, SNCA, ARPC5, NRP2, DLC1, ERBB2, CASR, EI24, IGF2BP3, CASP8, CDK8, RASSF2, FZD3, PRDX6, ELMO2, TCL1A, CBLB, SMO, CSF1R, PPARA, TGFB2, RUNX1

Column: mmc5.xlsx-TotalGO-Unnamed_157
Caption: Multimedia component 5
Genes (380): CDKN1A, ERCC2, ADCY6, RPL11, EPAS1, IRF1, RAB1B, SYK, BECN1, PIK3CG, RAD51, ERBIN, NABP1, RAB27A, BRPF3, MAP2K1, WEE1, ITGA6, RASA1, SNX6, SOD1, BCL10, PIK3CB, ANXA1, BCL2, PTPN11, IL12A, CRKL, KDR, ZEB1, ATF4, CCL5, ATR, PDHA1, PBX2, PDLIM5, PRPS1, IL13, BCL2L10, ZFP36, CBLB, RAD21, ABCA1, AKT1, REL, TNFRSF11A, TCF21, GPC3, TDG, EFEMP2, SELE, LRIG1, BMAL1, USP14, GATA3, TNFSF13, RDX, SPRY2, FGF7, IGF1, PIK3R3, SERPINI1, NAA10, DGUOK, WNT1, SLC7A5, HMGCR, RAB11FIP2, SMC1A, PALS1, HSPA8, TET2, DNMT3B, SOCS3, RXRA, CCRL2, RASSF1, GPD1, ZEB2, PPARGC1A, MTTP, USP13, NEFL, IRS1, MYCN, HDAC2, ARID1A, PTEN, LEFTY1, AXL, HIPK1, FBXW7, EIF4E, COL4A2, NTRK3, CCNT1, ALK, MECP2, CISH, SMURF1, VLDLR, SAPCD2, MAPK8, PCK1, CUL5, MEF2D, HDAC9, INTS6, CDKN1C, EED, RHOA, CYP2C19, PMEPA1, FOXE1, PBX1, CDKN2B, ACSL1, RAB5B, CCNL1, PIM3, PGR, COMMD1, FSCN1, IMPDH1, IGF2BP2, TNFAIP3, ACTB, MMP16, CPEB4, IL10, GCFC2, CD40, NCAPG, FGF8, RAB5A, EGF, SAMHD1, PCGF2, DNM1L, NOTCH1, RORA, MDM2, CDH2, GRM4, CAV1, IGF2BP3, STK40, CDKN2A, ICOSLG, SHC1, KLF13, INPP5F, ATG7, ERCC8, TCF7L1, IRF9, PLK1, PDCD10, IFIT2, PTPN1, GREM1, POU5F1, TP63, FOXP1, CCND2, BMP2, PSAP, SMAD4, TLR4, BMPR1A, NOS3, HPGD, CERS2, NR1H4, BSG, PURA, ZFPM2, DRD1, SKI, CBX4, HTR3E, JARID2, ANXA2, PIK3C2A, LLGL1, CBR4, RAC1, STAT5A, ERBB2, CCNT2, GNG13, HPSE, MCL1, IKBKB, TRIM32, PEA15, PLXNC1, CXCL12, MTPN, SPRY1, ZNF561, UBA7, RHOBTB1, UPF2, SIRT2, GRB2, SEC24D, ARID4B, FOXM1, RAP2A, NEDD4L, RTN4, SRC, MTA1, NID1, TRIM68, TGFB2, MMP14, SIRPA, ESR2, MAPK7, PA2G4, FGFR1, ZNF217, HOXA10, FOXO3, CXCR4, IGF2BP1, CIT, TRAF4, SATB1, TAF9B, SLC39A8, TPM1, ILK, PDGFC, ECM1, DNMT3A, FGFR2, LHCGR, RRAS2, BRCA1, YOD1, CD1C, PER1, PIK3R1, EPHA2, CAMK2G, ICAM1, FOXO1, CTNNB1, APOE, JAZF1, NCOR1, TRPS1, FADD, FOXQ1, CXCL10, MAPK3, MEOX2, FKBP1B, GATA6, NSD3, S100B, PTX3, HDAC4, PAM, FAS, CDK1, VMP1, IRF5, DAB2, DLC1, CCR6, MMP9, IRAK1, FOXF2, BCL6, PKP4, REV1, KCNH2, CCNA1, PDGFRA, RBFOX2, CAPNS1, ETV1, SPRED1, TICAM1, TRIM11, LEF1, PTGS2, BRAP, ARHGEF2, KDM6B, CDH5, CDK6, TICAM2, ABCB9, FRZB, MCM2, SETDB1, SNAI3, CDC42, CDC7, NCKAP1, TIAM1, WNK1, ALOX5, CEMIP, ABCC2, CNR1, EGFR, FOSL1, ATF3, SETD2, NFATC3, MED13, FGFR3, GADD45A, CASP8, TGFBR2, MAF, UBE2I, BMPR1B, SRSF1, ERN1, TNFSF11, FZD5, BCL2L11, RELA, TREM2, PKNOX1, DEFB1, DUSP2, MTA2, VCAN, SRGAP1, HIPK3, HELLS, P4HB, STK11, FSTL1, TLR3, TRIM8, RPTOR, TNFRSF10B, NOD2, SRGAP2, CEBPB, CSF1R, PTPRF, IMPDH2, CLOCK, MRE11, PAK2, STAT3, GCM1, CDK8, GFRA3, TCF7, MTDH, PRKCE, SATB2, KDM5B, BMP7, TOPORS, PRKCZ, TP53BP2, FBXO8, STAT5B, IL1B, MTOR, MAP3K5, NCSTN, RET, PRMT5, KLF4, FGG, ACVR1, WNT3A

Column: mmc5.xlsx-TotalGO-Unnamed_158
Caption: Multimedia component 5
Genes (373): TRAF7, TBC1D14, MASTL, ARID4B, PKD1, RAB18, NEDD4L, TRIM11, PA2G4, DERL1, CXCR2, RAB13, RPS6KA4, CDKN2C, TLR2, PTK2B, PIK3R1, IGFBP3, MEN1, AXIN2, BTG1, ERBB4, HNRNPA3, RAC1, SRSF1, LGR4, TP73, SLIT3, TGM2, SETDB1, DAB2, ATP5F1B, CEBPB, PTEN, TCL1A, CARM1, EPAS1, PTTG1, DICER1, GADD45A, PRKCE, AKT1, E2F2, FOXM1, ID1, MXD1, ITGB1, PKP4, CREB1, TTK, TRAF3, ATG4C, EGLN1, FASLG, KCNH1, RERE, FGB, TRIM24, TOMM20, NTRK3, ARHGAP26, MTAP, NR5A2, CYP7B1, SMAD3, NOS3, SNCA, FADD, SREBF1, GNAI2, SHC1, PIAS3, IRF1, ITPR1, IMPA1, IRF9, CLDN10, ESR1, EN2, TAGLN2, GRB2, LEFTY1, ARL6IP5, TOPORS, TNFSF12, FASN, BCL2L11, PIM1, CDH2, FOXO4, POU5F1, PRKCD, VAMP2, BECN1, PLAG1, ANK3, UBE2A, SPRY1, PTX3, SEMA4D, CCNL1, OXTR, MYC, KAT2B, RASSF2, PKNOX1, THRB, DACT3, AMOT, E2F3, MTOR, ARNT, PIAS1, SUZ12, FOXO1, BAX, UBR5, FOXF2, ADRB1, SIAH1, MEF2C, TP53INP1, STK4, PTPN2, IGF1R, PRKD1, LPL, GDNF, LIF, PRKCB, MAP3K8, PTP4A1, PPP1CC, GNAI1, SIRT7, SCARB1, KIT, MYB, ATG5, JUNB, KIF26B, MYCN, CCR1, EFNA3, TIMP3, HIPK3, COPS8, DAPK3, H2AX, MAP3K5, EIF2S1, ABL1, ERBB2, RBFOX2, BAMBI, COX18, ITGB3, ASZ1, SMAD7, JAG1, CDK1, LEF1, TLR3, ILF2, PICALM, MALT1, ACTB, EIF4A1, NCAN, LIN7C, CDC42, FMR1, RELA, RET, IGF2BP3, ARL2, ANXA2, XRCC5, RAF1, PIKFYVE, PIK3CA, SET, FGFR1, IL6, ICAM1, CERS2, STAT5B, CTNNBIP1, TGFBR2, HLA-G, ABCB1, SMURF1, SP7, PPARG, SETD2, SRC, SIX2, IFI27, ELF5, EED, YY1, PLAUR, CCL20, BCL6, KLK10, ACKR3, MAOA, ARHGEF19, ZAP70, CBLB, PIK3C2A, NR1H3, AXL, SNAI2, PALS1, COPS5, HIF1AN, HOXD8, PLK1, CD44, SLC2A1, UPF2, LDLR, PRKDC, CD40, MTTP, PPARGC1A, CDH5, FGFR2, DOCK5, SECISBP2, TGFA, DNMT3B, IL10, HMGA1, GJA1, SLC6A4, TFAP2A, MSH3, DMD, PRKACB, RABEP1, PEBP1, E2F1, PITX1, FOXN3, INTS6, MMP14, IL13, BRCA1, ACVR1, PRKG1, MEF2D, CDK16, CCR6, CDKN2A, IGF2, CCL5, GLI3, MSC, PIK3CG, TERT, HRAS, TNFRSF10B, IL25, XPA, NLK, TIAM1, PAX6, TRIM71, ALDH5A1, BAP1, NR0B1, FZD5, ERBIN, PTK2, SLC11A2, MAPK8, NAIP, S1PR1, PPM1A, KLF15, SFPQ, KMT5A, SOD1, IFNB1, NFIA, NTRK2, CTNNB1, SAMHD1, GATA3, EZH2, STAT3, CASP3, MECOM, BMP2, ATF3, REL, SYNCRIP, TICAM1, MCM2, MITF, JAK2, KIF1B, TBXT, TAF5L, EPHA2, JAZF1, MAP2K1, KDM3A, SMAD1, ANGPTL4, SULT1A1, IMPDH2, EGFR, MAP2K3, EGF, PIK3CD, DOCK4, MYLK, ARF4, EIF4A2, HMGB1, USP14, RAB27A, NR4A2, CTHRC1, DOCK1, XIAP, STAT1, DUSP10, MMP9, RAPGEF2, ELMO2, SRR, GATA6, POU4F2, ALCAM, NOD2, TP53, KLB, ATF4, TRAF6, WNT4, TSPYL2, BCL2L1, ATG16L1, PLXNB1, YBX1, APP, BIRC5, GPC3, NPC1, SOCS4, TP63, XRCC2, PRKAA1, ACTG1, TWF1, SPP1, RASA1, SOX7, HSPG2, GPD1L, HDAC9, SOX9, SMAD4, NCOR1, BCL2, CCND2, ERN1, BCAR1, TNF

Column: mmc5.xlsx-TotalGO-Unnamed_159
Caption: Multimedia component 5
Genes (364): ANXA2, DTL, LEFTY1, ARID1A, MAPK8, CCNF, MEOX2, ITPR1, MYH2, RCOR1, TLR2, HUWE1, FOXC1, STAT6, EPAS1, TCF3, PIM3, SDC4, DLL1, RBFOX2, UGT2B17, TP53, CERS2, MAP4K4, GJA1, GSTP1, HNRNPU, ESR2, PPIB, LHCGR, TGIF1, ANK3, TLR7, NOTCH3, VAMP2, CAV1, BRCA1, TAB2, CCDC88A, FOXP3, ZEB1, SLC6A3, FOS, NR0B1, FBXO11, BECN1, GFRA3, DNAJA4, MN1, NR1H3, PER1, UCP2, SRC, ITGB1, AKT2, JUN, TAX1BP1, FOXM1, SLC16A1, NTRK2, POU4F2, RAB1A, MBD2, TP73, MRE11, DNMT1, DOCK3, MECOM, IGF2BP1, SUZ12, ARL6IP5, SAP30L, TCEAL1, STMN1, SIVA1, IFNGR1, HOXA9, MMP9, PXDN, LAMC1, HMGB2, BIRC5, PRKCD, TNK2, DET1, EIF4E, CCNE2, TSG101, DRD1, CDKN2B, PDGFB, CYC1, HDAC6, NOTCH1, THRB, STAT1, TLR4, PRKDC, RYR3, TIA1, XRCC2, VIM, BUB1, HMGB1, MAP3K5, BCL6, KLK6, RAB11FIP1, TFEB, CTNNB1, BTK, FASN, CCR1, KRAS, ABL1, FOXO3, GSK3B, COMMD1, CARM1, REL, STK40, MAPK3, RAN, TRAF3, SDCBP2, CPEB4, MAP4K3, SETDB1, GRB2, ERCC8, RERE, ICAM1, ULK1, LIF, FOXG1, N4BP1, ELAVL1, STOML2, DERL1, DEFB4A, PRDX3, WNT1, PPP2R1B, RORC, PRKCZ, FAS, DUSP2, SYK, FGFR2, VCAN, RTN4, VEGFC, ESR1, WNT7A, SRF, HDAC2, ETV1, SUFU, IRS2, FCGR2B, TSPYL2, JAK1, MEF2C, BCL2L1, RPL11, SDCBP, ELF4, IRF7, PEBP1, JUNB, POU5F1, SLC6A4, XIAP, HTR2C, HMGA2, TAF9B, MTSS1, TGM2, SOX7, JPH2, HRAS, PIK3CA, PRKCE, MEIS1, FOXO1, PRMT5, ACTB, PLXNB1, INSIG1, IGF1, PBRM1, FADD, SPHK1, SETD2, KIT, CTCF, ILK, APC, MITF, GREM1, IFNB1, TMED7, FGB, SIRT7, MMP1, PTEN, TRIM32, SDC1, MTOR, E2F2, LDLR, RRAS, SRSF1, TCF12, PRKAA1, RAPGEF2, CARD11, STAT5B, ALPK2, NODAL, CDK1, SOX2, DNMT3A, MAPK9, IKBKB, PIK3R1, PTGS2, SRGAP2, INPP5F, JMY, KAT2B, MCM2, ZNF561, FZD3, FGA, CCNL1, TGFBR2, EDN1, BNIP3, LDHB, CXCL10, SLC1A2, PIK3CD, IRF2, YBX1, ITCH, PRKAR1A, TGFB2, EPHA5, TTF1, ERBB2, NPC1, TNFRSF11A, CLDN1, LGALS9, FBXW7, RDX, SOX9, CCN1, ANK2, E2F1, RAB1B, EGF, CDK2AP1, CROT, MRPS27, BCL10, RPS6KA4, FGFR1, ARF4, ANG, IL17A, ASZ1, EIF3A, MT-CO2, TRAK1, CDH1, GPD1, FOSL1, PRKCB, DLL4, PTK2B, CDK2, PTPN11, ERBB4, NOB1, TAF10, CYLD, PDGFA, SFRP4, CHD4, SOX6, CASP8, GATA6, KLF15, TCF7, TGFBR1, ARHGEF2, GNAI1, GCM1, TYMS, PRDX1, AXIN2, SNAP25, HOXB3, SERPINI1, EGLN1, HSPA8, EN2, MGMT, RHOA, SP1, SLC26A3, SMAD2, NUMB, MAD2L1, TFAP2A, FGF2, BDNF, SIX2, SNX6, ASF1B, ZFPM2, ROS1, PBX1, CDKN2A, ELF5, APP, PITX1, SMO, DDR1, EP300, PTK2, CYP7A1, MAGI2, CD8A, TOPORS, VAV3, SMC1A, LRP6, ACTR2, CAMK2D, CASR, PPARGC1A, IL6, GLI3, SH2B1, CXCR4, RAC1, CXCL2, PSIP1, CCNA2, IRAK1, CDK16, PRKACB, TRADD, IRF5, SMARCA4, FZD5, METTL3, CCNT2, CEMIP, ITGA6, CLU
